Source: Rummagene, which extracts columns of genes from supplementary tables. Genes are given as human symbols even where the study used another organism, and not in the table's order.

Genes (13): IGF1R, PTGER1, CRHR1, MMP19, LTA, PLAT, ANG, LIPC, TNF, COL4A3, DEFB1, NOS3, TLR1
Column: v1.xml-Table_2-Gene_Name; v1.xml-Table_4-Population

Genes (12): SPPL2C, IGF1R, MMP19, RNASE4, COL4A3, CD55, TIMP2, CCR2, IL18BP, VCAN, FGF1, TLR1
Column: v1.xml-Table_3-Population

Genes (29): IL1A, NOS3, VCAN, LIPC, COL4A4, MMP10, COL4A3, COL1A1, F3, ACE, LPL, PLAT, ANG, REN, IGF1R, PTGER1, NOS2, IFNGR2, MMP1, TBXAS1, FGF4, VWF, CSF1, IGF1, TLR1, TNR, IL6R, TIMP2, TNFRSF1B
Column: v1.xml-Table_5-A_Maternal_DNA

Genes (14): TLR1, ANG, LIPC, PLAT, IGF1R, CRHR1, LTA, COL4A3, DEFB1, NOS3, TNF, PTGER1, TIMP2, MMP19
Column: v1.xml-Table_7-Population

Paper: PMC2989662
